Source: Rummagene, which extracts columns of genes from supplementary tables. Genes are given as human symbols even where the study used another organism, and not in the table's order.

Genes (348): A2M, ABCA1, ACP5, ACSL4, ACVRL1, ADAMTS18, ADAP2, ADD3, ADH6, ADIPOQ, AGT, AHR, AIPL1, AKAP14, AMPD3, ANKRD6, ANXA1, ANXA3, APOA2, APOC3, AQP1, ARHGDIB, ARMCX2, ARSD, ARSI, ARSJ, AXIN2, BDKRB1, BHLHE40, BMF, BMP15, BPNT1, BPNT2, BTG3, BTN2A1, C1QC, C9, CALB1, CAMLG, CANX, CCNG2, CCR3, CD33, CD63, CD86, CD8B, CDH4, CDKN1C, CDS1, CHST15, CLCA4, CLDN23, CLEC2B, CLIC5, CNN1, COL12A1, CORO2A, CPA4, CRISPLD2, CRYBA4, CSRNP1, CTHRC1, CTSW, CXXC5, CYP2B6, CYP4V2, DAZ2, DENND2C, DLG3, DMXL1, DNAAF19, DOCK8, DOK4, DRD5, DSP, DTD1, DYNC1I1, ECSCR, EDN1, EFNA4, EFNB3, EHD2, ELOVL7, ENO2, EPAS1, ERAP2, F13A1, F7, F9, FAM110D, FBLIM1, FGFR3, FHIT, FKBP9, FLI1, FLT1, FMO4, FOLH1, FOXO4, FRY, FSTL3, FUT1, FZD3, GAGE1, GALE, GBP3, GDF15, GLRX, GNAZ, GNG13, GPER1, GPM6A, GPR137B, GPR149, GPR155, GPRC5B, GREB1, GREM1, GRIA3, GRIK2, GTPBP1, GYS2, HDAC4, HEATR4, HIVEP1, HLA-DOA, HLA-DPA1, HNRNPA3, HPS3, HTRA1, HYI, ICAM1, IFI30, IFI44, IFIT1, IFNLR1, IGFBP6, IL11, IL1B, IL2RB, IL4I1, IL7R, INHBA, IRF5, IRS1, IRX4, ISLR2, ITGBL1, ITPKA, KCND1, KCNE1, KCNJ8, KCNN3, KCNV1, KCTD10, KIF1C, KIF26B, KITLG, KLHDC8A, KLHDC8B, KRT34, KRT83, KRT86, KRTAP3-2, LAMB1, LAPTM5, LARP6, LDAF1, LGALS3, LGI4, LHX4, LOC102724197, LRRC8E, LTB, LTBP1, LY96, LYPD1, LYPD5, MAGED4, MAP4, MARCHF10, MCAM, MICU2, MIDN, MLKL, MMEL1, MOXD1, MR1, MSX1, MTPN, MUC3A, MUSK, MXRA7, MYCT1, MYF5, MYLK, MYO1G, MYOZ3, NACC1, NAP1L5, NAT1, NDRG1, NDRG2, NELL2, NIPSNAP3A, NLRP12, NMNAT2, NPAS3, NPFFR2, NRN1, NRP1, NTN4, NTRK3, NUP62CL, NUPR1, OPHN1, OR4C46, OR51E1, OTX2, P2RY10, P2RY2, PARP11, PARVG, PATJ, PAX4, PCDH1, PCDHB9, PDE2A, PDGFA, PHACTR4, PHLDB2, PHLPP1, PLAC1, PLCXD3, PLEKHA4, PLEKHA5, PLXND1, PMP22, PNMA2, PODXL, PPARG, PPID, PPP2R3A, PRPH, PRRX1, PSCA, PSG6, PSPH, PTGIS, PTHLH, PTPRB, PTPRR, PTX3, R3HDM2, RAB2B, RAB43, RAD18, RASGEF1B, RASGRF1, RBBP9, REEP3, RGMA, RGS6, RPS6KA5, S100A4, S100P, S100Z, SALL2, SAMD9, SDR42E1, SEC14L4, SEC61G, SEC63, SEMA3A, SERPINB1, SERPINB2, SERPINB9, SERPINE1, SHROOM3, SIGLEC10, SIT1, SKP1, SLC1A5, SLC30A6, SLC37A2, SLC44A2, SLC45A1, SLCO4C1, SLITRK6, SP5, SPARC, SPEG, SPIN1, SPSB1, SRC, SSBP2, ST18, ST8SIA5, STING1, SYTL4, TAC1, TAGAP, TAGLN, TANC2, TBK1, TCEAL8, TCF23, TDRD6, TENM1, TENT5C, TFAP2B, TFPI2, TIE1, TLR3, TM6SF1, TM9SF3, TMEM139, TMEM62, TMEM92, TNFRSF17, TNFSF13, TNKS2, TOX2, TP53I11, TPBG, TPD52L1, TPM3, TRAF3IP3, TRERF1, TRIM42, TRPC4, TSPAN6, TSPAN7, TTLL6, TXK, ULBP2, UNC5C, UPK3A, UQCRB, VEGFC, WDFY3, WNT7B, YES1, ZFPM2, ZNF114, ZNF273, ZNF629, ZSCAN4
Column: emmm0004-0603-SD2.xls-BRG1-signature-UP-REGULATED_TRANSCRIPTS
Caption: datasets and the genes up-regulated in lung cancer cell lines (H1299tr-BRG1wt) upon BRG1-restoration (from **Table S1**)

Genes (90): AAK1, ANP32D, APAF1, ARHGEF25, ARL14, ASCC3, ATXN7, B4GALNT3, BAGE4, BDP1, BRWD1, CDH6, CRYGS, CRYZL1, CXCL11, CYCS, EAF1, EGR1, EGR3, EGR4, F11R, F2RL1, FBXO34, FGF1, FGFR1, FOS, GDPD1, GOLM1, HES1, IRF2BP2, JAKMIP2, KLF2, LIMD1, LMLN, LYG2, MBTD1, MCM8, MECOM, MET, MEX3D, MITF, MPHOSPH8, MT-CYB, MTHFR, MYC, N4BP2, NDUFS4, NKTR, OSMR, PBX2, PCDH11Y, PLEKHA2, PPFIBP2, PPP1R12A, PRDM15, PRPF19, PRPS1, RALGAPA1, RNF125, RPA4, RSU1, SHC4, SLC17A5, SLC23A3, SLC25A37, SMG1, SPANXD, SSR3, STRN, SULT1E1, TAF15, TAF3, TBC1D25, TEAD1, TMED9, TRIM52, TYW1, UBAP2L, UNC5CL, VEGFD, WNT2B, ZBTB37, ZDHHC17, ZMAT3, ZNF134, ZNF235, ZNF345, ZNF382, ZNF674, ZNF682
Column: emmm0004-0603-SD2.xls-BRG1-signature-DOWN-REGULATED_TRANSCRIPTS
Caption: datasets and the genes up-regulated in lung cancer cell lines (H1299tr-BRG1wt) upon BRG1-restoration (from **Table S1**)

Paper: PMC3407948
